Paper: PMC7818570
Source: Rummagene, which extracts columns of genes from supplementary tables. Genes are given as human symbols even where the study used another organism, and not in the table's order.

Column: 12882_2020_2228_MOESM1_ESM.xlsx-Supplementary_Table_1-Unnamed_16
Caption: Seven independent SNPs (P < 5 × **1**)  Additional file 1: Supplemetary Table 1. The details of SNP IVs
Genes (24): PKD1L3, PCSK7, CETP, TRIB1, MET, HBS1L, BRCA2, ABCG5, BUD13, FADS1, APOA1, CELSR2, HMGCR, APOB, APOE, LPL, FADS2, ABCA1, MLXIPL, PLA2G6, LPA, APOA5, LIPC, GCKR
